Paper: PMC7802370
Gene lists read by software from the paper's tables and supplementary files (Rummagene). Names were converted to human gene symbols, whatever the organism studied; row order is not kept.

Column: JEM_20180853_TableS3.xlsx-Sheet1-Gene
Caption: Primer blast tool website (https://www.ncbi.nlm.nih.gov/tools/primer-blast/). The sequences of primers used can be found in **Table S3**  includes the primer details used for colony and single-cell genotyping  Click here for additional data file
Genes (15): SETBP1, EZH2, ARHGAP26, SPARC, NF1, PTPN11, TET2, RPS14, NRAS, DNMT3A, CSF1R, GM2A, ASXL1, TP53, ANXA6
